Paper: PMC9529974
Gene lists read by software from the paper's tables and supplementary files (Rummagene). Names were converted to human gene symbols, whatever the organism studied; row order is not kept.

Column: 42003_2022_3977_MOESM18_ESM.xlsx--Unnamed_0
Caption: cardiovascular fitness parameters, best captured the distributions of metagenomic samples (Supplementary Note, Supplementary Data **15**)  Supplementary Data 15
Genes (798): AARS2 AASS ABCB10 ABCB6 ABCE1 ABCG2 ABHD10 ACAA1 ACACB ACAD10 ACAD9 ACADSB ACADVL ACAT1 ACLY ACO1 ACO2 ACOT13 ACOT9 ACOX1 ACP6 ACSF2 ACSL1 ACSL3 ACSL4 ACSS1 ACSS2 ACSS3 ACYP2 ADCK1 ADCK5 ADPRS AFG1L AFG3L2 AGK AIFM1 AIFM3 AK2 AKR1B1 ALAS1 ALAS2 ALDH1L1 ALDH1L2 ALDH5A1 ALDH6A1 ALDH7A1 AMACR AMPD2 ANTKMT ANXA1 ANXA2 ANXA6 AOX1 AP2B1 APAF1 APEX1 ARF5 ARG2 ARL8B ARMC10 ARMCX2 ARMCX3 ASAH1 ATG4D ATIC ATP23 ATP5F1A ATP5F1B ATP5F1C ATP5F1D ATP5F1E ATP5IF1 ATP5MC1 ATP5MC2 ATP5MC3 ATP5ME ATP5MF ATP5MG ATP5MJ ATP5PD ATP5PF ATP5PO ATP6AP1 ATP6V0A2 ATP6V0B ATP6V0C ATP6V0D1 ATP6V1A ATP6V1B2 ATP6V1C1 ATP6V1D ATP6V1E1 ATP6V1E2 ATP6V1G1 ATP6V1H ATPAF2 AUH BAG5 BCKDHB BCL2L13 BCO2 BDH2 BID BLTP2 BLTP3A BLTP3B BLVRA BNIP1 BNIP3 BNIP3L BPHL BRI3BP BSG BST1 C1QBP C5orf63 CAD CAPRIN2 CARS2 CCDC127 CCDC51 CCDC90B CCT6A CCT7 CD38 CDA CDK1 CDK5RAP1 CERK CHCHD2 CHCHD3 CHCHD4 CHCHD7 CHPT1 CISD1 CISD3 CLPP CLYBL CMC2 CMPK2 CNP CNPY2 COA3 COA6 COA8 COMT COMTD1 COQ10B COQ2 COQ3 COQ5 COQ7 COQ8A COQ9 COX10 COX14 COX16 COX18 COX20 COX4I1 COX5A COX5B COX6A1 COX6B1 COX7A2L CPT1A CREB1 CRLS1 CRYZ CSE1L CTPS1 CUL2 CUTA CYB5A CYC1 CYCS DBI DCTD DCTPP1 DDIT4 DDT DDX28 DDX3X DECR1 DHCR24 DHRS11 DHRS3 DHX30 DHX32 DLAT DLD DMAC2L DNAJC19 DNAJC5 DNMT1 DNMT3A DPYD DTNB DTYMK DUS2 DUT ECHDC2 ECHS1 ECI1 ECSIT EEF1B2 EEF1G EIF4EBP2 ELAC2 ELOVL7 EMC8 ENO1 ENTPD1 ENTPD3 ENTPD5 ENTREP2 EPRS1 ESYT1 EXOG FAHD2A FAM162A FAM185A FANCG FASN FASTK FASTKD1 FASTKD2 FASTKD3 FASTKD4 FBXL12 FBXL4 FDX1 FDX2 FEN1 FH FLAD1 FPGS FTH1 FTL FTMT FXN G0S2 G6PD GADD45GIP1 GAPDH GCDH GCLM GDAP1L1 GDPD1 GFM1 GFM2 GGCX GGT1 GGT7 GHITM GLRX2 GLRX5 GLUL GLYCTK GMFB GMPR GNB1 GNG5 GOLPH3 GOT2 GPT2 GPX1 GPX6 GRHPR GRPEL2 GRSF1 GSS GSTA4 GSTK1 GSTM4 GSTP1 GUF1 GUK1 GUSB HACL2 HADH HAGH HARS2 HCCS HDDC2 HDHD3 HEATR1 HEATR6 HEMK1 HIBADH HIGD1A HINT1 HINT2 HK3 HMOX1 HMOX2 HSCB HSD11B1 HSD17B4 HSD17B8 HSP90AB1 HSPA1A HSPA9 HSPD1 HTRA2 IARS2 ICA1L IDH2 IDH3A IDH3B IDH3G IDI1 IDNK IER5L IFI27 IMMP1L IMMP2L IMMT IMPA2 ISCA1 IVD KARS1 KCNJ11 KIAA0930 KIAA2013 KIF1B KMO KYAT3 L2HGDH LACTB2 LAMTOR3 LDHA LETM2 LIAS LIPT2 LRPPRC LRRC28 LRRK1 LYPLAL1 LYRM1 LYRM4 LYRM7 MALSU1 MAOB MAPK3 MARCHF5 MAVS MCCC1 MCCC2 MCEE MCL1 MCU MCUB MDH1 ME1 METTL17 METTL5 METTL9 MGME1 MGST1 MGST3 MICOS13 MICU2 MIMS2 MIPEP MISO1 MIX23 MLH1 MLX MLXIP MLYCD MMAB MMACHC MMADHC MMUT MPC1 MPG MPST MPV17 MPV17L MRPL11 MRPL12 MRPL13 MRPL14 MRPL15 MRPL16 MRPL17 MRPL18 MRPL19 MRPL2 MRPL21 MRPL22 MRPL23 MRPL24 MRPL27 MRPL28 MRPL32 MRPL36 MRPL37 MRPL39 MRPL4 MRPL40 MRPL42 MRPL43 MRPL47 MRPL49 MRPL51 MRPL52 MRPL55 MRPL58 MRPL9 MRPS10 MRPS11 MRPS14 MRPS16 MRPS18A MRPS18C MRPS21 MRPS22 MRPS23 MRPS24 MRPS26 MRPS28 MRPS30 MRPS31 MRPS34 MRPS35 MRPS5 MRPS6 MRPS7 MRPS9 MRRF MSRA MSTO1 MT-ND6 MTCP1 MTERF2 MTERF3 MTERF4 MTFMT MTFR2 MTG1 MTHFD1 MTHFD1L MTHFD2 MTHFS MTIF2 MTO1 MTRES1 MTRF1 MTRFR MUL1 MUTYH MYG1 NADK NADK2 NAPG NAPRT NAXD NAXE NBR1 NDUFA1 NDUFA10 NDUFA12 NDUFA13 NDUFA2 NDUFA3 NDUFA5 NDUFA6 NDUFA7 NDUFAB1 NDUFAF3 NDUFAF5 NDUFAF6 NDUFAF7 NDUFB10 NDUFB11 NDUFB2 NDUFB4 NDUFB5 NDUFB7 NDUFB8 NDUFC1 NDUFC2 NDUFS1 NDUFS3 NDUFS4 NDUFS6 NDUFS7 NDUFS8 NDUFV1 NDUFV2 NDUFV3 NFU1 NGRN NIF3L1 NIT2 NLRX1 NME1 NME2 NMRK1 NNT NOA1 NOL7 NQO1 NSDHL NSUN3 NT5C2 NT5C3B NT5DC2 NTHL1 NUDT2 NUDT5 NUDT6 NUDT8 OCIAD1 OPLAH OXA1L OXCT1 OXLD1 OXNAD1 OXSM P4HA1 PACS2 PACSIN2 PAICS PANK2 PAPSS1 PAPSS2 PARK7 PARL PARP1 PARS2 PCCA PCCB PCK2 PCMT1 PDHA1 PDK1 PDK3 PET100 PGD PGK1 PGS1 PHB1 PHB2 PHKA1 PHYH PHYKPL PI4KA PIN4 PINK1 PISD PITRM1 PLGRKT PLPBP PMAIP1 PMPCA PMPCB POLG POLG2 POR PPA1 PPA2 PPARG PPIB PPIF PPM1K PPOX PRDX1 PRDX2 PRDX4 PRDX5 PRDX6 PRELID1 PRIMPOL PRKCA PRXL2A PSEN1 PSTK PTCD3 PTGES2 PTPMT1 PTPN4 PTRH2 PTS PUS1 PYCR2 QDPR QPRT QRSL1 RAB10 RAB1B RAB21 RAB24 RAB32 RAB3D RAB5C RAB7A RALA RAP1B RARS1 RARS2 RBFA RDH11 RMDN1 RMDN3 RNASEH1 RNASEL RNF144B ROMO1 RPIA RPL10A RPL13 RPL18 RPL18A RPL23 RPL3 RPL30 RPL32 RPL34 RPL4 RPL5 RPL6 RPL7 RPL8 RPLP2 RPS10 RPS13 RPS14 RPS15A RPS16 RPS17 RPS18 RPS19 RPS3 RPS8 RPS9 RPUSD2 RPUSD3 RPUSD4 RRBP1 RRM1 RRM2 RSAD1 RTKN RTN4IP1 RUNDC3B RUVBL2 SAMM50 SAR1B SAT2 SCARB2 SCCPDH SCO1 SCO2 SCP2 SDHA SDHAF2 SDHAF3 SDHB SDR39U1 SFXN3 SFXN4 SHC1 SHMT2 SIRT5 SLC16A7 SLC25A1 SLC25A11 SLC25A12 SLC25A14 SLC25A19 SLC25A24 SLC25A26 SLC25A28 SLC25A29 SLC25A33 SLC25A34 SLC25A38 SLC25A39 SLC25A4 SLC25A5 SLC8B1 SLC9B2 SMDT1 SMIM20 SMIM8 SNAP29 SOAT1 SOD1 SOD2 SPG7 SPNS1 SPSB3 SPTLC2 SQOR SRD5A3 SRM SSBP1 SSR4 STARD13 STARD7 STAT3 STOM STOML2 STX17 SUCLA2 SUCLG2 SULT2B1 SUPV3L1 SURF1 TARS2 TBC1D15 TBC1D9 TCAIM TCIRG1 TECR THEM4 TIMM10 TIMM10B TIMM13 TIMM17A TIMM21 TIMM22 TIMM23 TIMM44 TIMM50 TIMM9 TK1 TKT TM9SF4 TMBIM4 TMBIM6 TMED10 TMEM126A TMEM126B TMEM160 TMEM205 TMEM223 TMEM242 TMEM263 TMEM69 TMEM70 TMLHE TOMM20 TOMM34 TOMM40 TOMM7 TOMM70 TRABD TRAP1 TRIM42 TRIT1 TRMT10C TRMT11 TRMT61B TRNT1 TSPO TSTD1 TSTD3P TTC32 TUBA1A TUBB3 TUFM TXN2 TXNRD1 TXNRD2 TYMP TYMS UBA1 UBE2H UBE3B UCKL1 UMPS UPP1 UPRT UQCC3 UQCRC1 UQCRFS1 VAMP1 VARS2 VAT1 VDAC2 VDAC3 VIM VKORC1 VKORC1L1 VPS13A VPS13D VRK2 VWA8 WDR81 WSB1 XAF1 YME1L1 YWHAE YWHAZ

Column: 42003_2022_3977_MOESM22_ESM.xlsx--Unnamed_0
Caption: primary driver of the overall structural variation of the gut metagenome (envfit, R2 = 0.9**19**)  Supplementary Data 19
Genes (249): ACAD9 ACADSB ACLY ACO1 ACOX1 ACP6 ACSL1 ACSS2 AFG3L2 AGK AMPD2 AOX1 APAF1 ARG2 ARMC10 ATP23 ATP5F1B ATP5F1E ATP5IF1 ATP5MC3 ATP5MF ATP5MG ATP5PD ATP5PF BDH2 BID BNIP3L CCDC127 CHCHD2 CHCHD4 CHCHD7 CISD1 CNPY2 COA8 COMTD1 COQ10B COQ8A COQ9 COX18 COX20 COX4I1 COX5A COX5B COX6A1 COX6B1 CRYZ CTPS1 DBI DDX3X DECR1 DHRS11 DHX32 DLAT DLD DNAJC19 DNAJC5 DUT ECHS1 ECI1 ELAC2 EMC8 EPRS1 FAHD2A FASN FASTK FASTKD2 FASTKD4 FBXL4 FDX1 FDX2 FH G0S2 GCLM GFM2 GLRX5 GPT2 GRHPR GSS GUSB HADH HCCS HDDC2 HINT1 HINT2 HSD11B1 HSD17B4 IARS2 IDH2 IDH3A IDH3G IMMT ISCA1 KARS1 LIAS LIPT2 LRPPRC LRRK1 LYPLAL1 LYRM4 MAVS MCEE MCL1 MCU METTL5 MLX MPC1 MPV17 MRPL11 MRPL12 MRPL13 MRPL16 MRPL17 MRPL18 MRPL19 MRPL2 MRPL21 MRPL24 MRPL32 MRPL39 MRPL40 MRPL42 MRPL43 MRPL47 MRPL49 MRPL58 MRPL9 MRPS14 MRPS18C MRPS22 MRPS23 MRPS28 MRPS30 MRPS35 MRPS7 MRPS9 MTCP1 MTERF3 MTERF4 MTG1 MTRES1 MTRFR NADK2 NDUFA1 NDUFA10 NDUFA12 NDUFA2 NDUFA3 NDUFA5 NDUFA6 NDUFAB1 NDUFAF3 NDUFAF6 NDUFB10 NDUFB4 NDUFB7 NDUFB8 NDUFC1 NDUFC2 NDUFS1 NDUFS3 NDUFS4 NDUFS6 NDUFS7 NDUFV1 NDUFV2 NDUFV3 NFU1 NME2 NMRK1 NNT NTHL1 NUDT2 NUDT5 NUDT6 OXA1L OXLD1 PACSIN2 PARL PCCB PET100 PGS1 PHB1 PHB2 PHYH PI4KA PIN4 PMPCA POLG2 POR PPA1 PPIF PRDX4 PRIMPOL PSTK PTGES2 PTRH2 PUS1 QRSL1 RAB21 RAB24 RARS1 RMDN1 RNASEH1 RNF144B ROMO1 RPIA RSAD1 RTN4IP1 SAMM50 SAT2 SCCPDH SCP2 SDHA SDHB SDR39U1 SLC25A28 SLC25A33 SLC25A4 SLC25A5 SMDT1 SMIM20 SPG7 SSBP1 SUCLA2 SUCLG2 SURF1 TARS2 TCAIM TIMM22 TIMM44 TIMM9 TMBIM4 TMEM126B TMEM205 TMEM223 TMEM242 TOMM40 TOMM70 TRAP1 TRMT10C TTC32 UCKL1 UPRT UQCC3 UQCRFS1 VARS2 VDAC2 VRK2 YWHAZ
